Gene lists read by software from the paper's tables and supplementary files (Rummagene). Names were converted to human gene symbols, whatever the organism studied; row order is not kept.

Genes (20): CEBPA, EHF, ETS1, ETV6, FOXK2, HLF, KLF11, PBX1, POU6F2, PRDM1, RFX3, RFX7, SMAD2, SREBF2, TCF4, TCF7L2, TEAD4, TFAP4, TFDP1, YY1
Column: mmc2.xlsx-TFs-TF

Paper: PMC12869258
